Paper: PMC12737318
Gene lists read by software from the paper's tables and supplementary files (Rummagene). Names were converted to human gene symbols, whatever the organism studied; row order is not kept.

Column: pharmaceutics-17-01599.nxml-Table_1-Formulation
Genes (9): ATP5PF F2 F3 F5 F7 F8 F9 KRT1 KRT3
